Gene lists read by software from the paper's tables and supplementary files (Rummagene). Names were converted to human gene symbols, whatever the organism studied; row order is not kept.

Genes (17): GTF2A1 USF2 CEBPA TF FOXL1 SREBF1 USF1 RORA TGIF1 FOXO3 FOXO4 RREB1 LMO2 ATF3 FOXA1 NKX3-1 RFX1
Column: btw275.nxml--MRA
Caption: samples are not used for DREM that does not support control versus treatment analysis. **Table 2**  TFs found by TimeTP and other tools. TFs in boldface are the intersection with TFs selected as significant in the original articleTFNKX3-1LMO2ATF3FOXA1CEBPAFOXO4FOXL1RFX1TGIF1SREBF1FOXO3USF2USF1GTF2A1RORARREB1

Paper: PMC4908359
